Paper: PMC5328407
Gene lists read by software from the paper's tables and supplementary files (Rummagene). Names were converted to human gene symbols, whatever the organism studied; row order is not kept.

Column: pgen.1006587.s008.xlsx-S4_Table-Closest_gene_TSS
Caption: allelic imbalanced binding in both donors after adjustment for multiple hypothesis testing (Fig 5C, **S4 Table**)  Heterozygous SNPs showing imbalanced T-bet binding in vivo.(XLSX)  Click here for additional data file
Genes (16): AGTRAP ARHGAP35 BTRC COX4I2 DUSP5 EVL GSS IL18R1 PLEK QPCT SLC20A2 SPIN1 TRIB1 TRPS1 UFL1 ZNF250

Column: pgen.1006587.s005.xlsx-S1_Table-Nearest_gene_TSS
Caption: sites (hereafter referred to as T-bet hit-SNPs; Fig 1A and 1B, S1A Fig and **S1 Table**)  Summary data for T-bet hit-SNPs.(XLSX)  Click here for additional data file
Genes (553): ABCC1 ABLIM1 ACOXL ACTN4 ACVR2B ADCY4 ADGRG6 ADO ADPGK AHI1 AKAP11 AKAP12 ALG10B ALOX5AP ALPP ANGPTL6 ANXA1 AP3S2 AP4E1 APBB1IP APOBEC4 APOH ARAP1 ARB2A ARHGAP1 ARHGAP12 ARHGAP18 ARHGAP27 ARID1A ARID5A ARID5B ARRDC3 ASCC2 ATF6 ATF7IP ATG14 ATG16L1 ATM ATP5MC2 ATRAID ATXN1 BACH2 BAG4 BAG6 BARD1 BCAR1 BCKDHA BCL2 BCL6 BMAL1 BORCS7 BRD2 BRWD1 C18orf21 CADM1 CALCOCO2 CAPSL CARD11 CARD9 CAVIN3 CCDC12 CCDC167 CCDC69 CCDC88B CCDC88C CCDC91 CCR1 CCR3 CCR4 CCT8 CD244 CD247 CD44 CD5 CD53 CDC25B CDC37 CDH1 CDHR3 CDK10 CDKAL1 CDKN2C CEP250 CEP63 CHD4 CHMP7 CHRNA9 CIB1 CIITA CISD1 CKS1B CLCN6 CLEC16A CLEC18B CLIC1 CMKLR1 CNDP2 CNNM2 CNOT9 COX15 CRACR2A CRCP CREM CSGALNACT2 CSK CTLA4 CTSH CYB561D2 CYBC1 CYC1 CYP2R1 DDA1 DDX55 DDX60 DENND4A DGKQ DISC1 DMAC2 DNMT1 DOCK2 DPH5 DSTN DUSP4 DUT DYNC2I1 DYNLL1 E2F3 E2F8 EDN3 EEF1AKMT1 EFEMP2 EHF EIF2A EIF4A2 ELAPOR1 ELL ELL2 ELP6 ENDOG EPAS1 EPSTI1 ERAP1 ERAP2 ERMARD ESR1 ETS1 EXO1 EXOG EXOSC5 FADS2 FAM117B FAM131C FAM133B FAM227B FAM53B FAM8A1 FANCA FARS2 FBXL19 FBXO48 FEM1B FGFBP2 FOSL2 FOXC1 FUS GABARAPL1 GAD1 GALC GATA3 GATAD2B GFI1 GIMAP4 GLT8D1 GMFG GNA12 GNAI3 GNB2 GNL3 GOLGA4 GORASP2 GPANK1 GPN3 GPR18 GPR183 GPR65 GRB7 GSDMD GSN GTF2H1 GTF2H4 GTF3C2 GTPBP4 GTSF1L GZMB H1-5 H2AC14 H2AC16 H2AC4 H2BC13 H2BC3 H3C3 H4C12 HAT1 HBS1L HEMGN HIVEP1 HLA-C HLA-DMB HLA-DQA1 HLA-DQB1 HLA-E HLA-F HMBOX1 HMGN4 HMGXB4 HNF1B HNRNPK HOXB1 HSP90AA1 HSPA2 ICOSLG IER3 IFFO2 IFNGR1 IKZF1 IKZF3 IL10 IL18R1 IL18RAP IL1A IL21 IL23R IL2RA IL2RB IL32 IL33R IL36R IMP3 INAVA INPP4A INTS14 IQGAP1 IREB2 IRF1 IRGM ITGAL ITGB1 JADE2 JAKMIP1 JCAD KANSL1 KCNQ5 KCTD13 KCTD15 KIAA1328 KIFAP3 KLF2 KLF9 KLRD1 LBH LCK LGALS1 LIME1 LMOD3 LMX1B LNPEP LPP LSP1 LTN1 MAD1L1 MADD MAF MAN2A2 MAPK13 MARS2 MDC1 MDM4 METTL15 METTL25B MEX3C MGAT4A MGAT5 MICA MIIP MLLT10 MMP24 MRPL3 MRPS15 MRTFA MSH2 MTAP MTIF3 MUC21 MVK MXD4 MYEOV MYLIP MYNN MYO1D MYO1F N4BP1 NAA38 NACA NDFIP2 NDUFA13 NEK11 NEK4 NFATC2 NINJ2 NLRC5 NLRP6 NOC3L NPAT NR1H3 NRAS NUAK2 NUCKS1 NUP153 OASL ORC4 ORMDL3 OSBPL8 P2RY11 PACS2 PAG1 PAN2 PARK7 PARP15 PBRM1 PBX2 PCBD2 PCNX1 PDE4B PELO PFN1 PGD PHF14 PHF19 PICALM PITPNC1 PLA2G6 PLEC PLEK PMF1 POLG POLR1A POLR1D POP4 PPCDC PPID PPIL6 PPM1M PPP2R5A PREP PRIM1 PRKCB PRKCH PRKCQ PRR5L PRRC2A PSMB10 PSMB8 PSMC1 PSMD9 PTGDS PTGER4 PTPDC1 PTPRC PTPRU PXK RAB29 RABEP2 RAD51B RAD52 RASA2 RASGRP1 RASGRP2 RASGRP3 RASSF1 RBM5 RBM6 RCC2 RCE1 REPS1 RFX7 RGS1 RIF1 RIN3 RIPK2 RITA1 RMI2 RNASET2 RNF145 RNF167 RNF44 RORA RORC RPE RPN1 RPS11 RPS26 RPS6 RPTOR RSBN1L RUNX1 RUNX3 S100P SACM1L SAE1 SATB1 SCAMP5 SCGB1A1 SDCBP SEC31B SEPHS1 SERPINB6 SETD1A SF1 SH2B1 SHARPIN SHE SIAE SLA SLAMF7 SLBP SLC23A2 SLC24A1 SLC25A12 SLC27A2 SLC2A9 SLC30A7 SLC34A1 SLC4A7 SLC50A1 SMAD3 SMAD7 SMG6 SMG8 SMIM20 SNUPN SNX20 SOCS1 SOCS5 SPACA9 SPCS1 SPI1 SPOCK2 SPTLC1 SRR SRRT SRSF2 SRSF9 SSBP4 ST3GAL1 ST6GAL1 ST8SIA1 STAT2 STAT3 STAT4 STIM2 STK24 STK39 STN1 SUCLG1 SUGP1 SUPT3H SYCE2 SYNE1 TAGAP TASOR TBKBP1 TCF19 TCF20 TCF7 TCTA TEX14 TFRC TGFB1 TGFBR2 TGFBR3 TGIF1 THEMIS TICAM1 TIMMDC1 TLE4 TLR1 TMA7 TMBIM1 TMCO1 TMEM163 TMEM254 TMX3 TNF TNFRSF1A TNFSF10 TNFSF15 TNIP1 TNIP3 TOM1 TPM2 TRAF1 TREH TRIB1 TRIM27 TRIM37 TRPM8 TSEN15 TSFM TSPOAP1 TSSK6 TTK TUFM UBAC2 UBAP2 UBASH3A UCN3 UFL1 UNC50 USP1 USP22 USP37 USP47 VAMP1 VPS53 VPS8 VSIR WDR41 XBP1 XPNPEP1 YPEL1 YWHAZ ZBED4 ZBTB12 ZBTB38 ZDHHC19 ZFAND3 ZFP36L1 ZFP36L2 ZFP90 ZKSCAN5 ZNF184 ZNF217 ZNF25 ZNF365 ZNF367 ZNF510 ZNF527 ZNF569 ZNF655 ZNF668 ZNF692 ZNF875 ZPBP2
